Source: Rummagene, which extracts columns of genes from supplementary tables. Genes are given as human symbols even where the study used another organism, and not in the table's order.

Genes (7): ABCB7, CDAN1, CDC27, COX20, HECA, NDUFA9, NGRN
Column: kvad001.nxml-Table_1-Gene

Paper: PMC10913850
